Paper: PMC7506198
Source: Rummagene, which extracts columns of genes from supplementary tables. Genes are given as human symbols even where the study used another organism, and not in the table's order.

Column: crg-0014-0426.nxml--Antigen
Caption: The immunohistochemical profiles observed in these three cases are summarized in Table **1**  Immunohistochemical expression patterns observed in each component (cases 1–3)SALL4AFPArginase-1HepPar1CDX2PDX1MUC2MUC5ACMUC6
Genes (7): AFP, CDX2, MUC2, MUC5AC, MUC6, PDX1, SALL4
